Paper: PMC4966755
Gene lists read by software from the paper's tables and supplementary files (Rummagene). Names were converted to human gene symbols, whatever the organism studied; row order is not kept.

Column: mbo006152554sd2.xlsx-Dataset_S01-Host-Gene_Symbol
Caption: Download  Data Set S2, XLSX file, 0.2 MB
Genes (670): CXCL10, ANXA1, IFITM2, S100A7, KLF8, USP13, AUNIP, HSPH1, FAM110C, RSKR, SAMHD1, ATAD1, ATM, BMP6, LAMP3, SLC7A11, MORF4L2, PARS2, PLEKHA8, PDE7B, STK17A, MUC5B, E2F7, SOX15, CENPC, FBRS, IFIT2, KCNK15, MFSD1, DMWD, IGIP, ANKH, SCAF1, MRTFB, HSPA8, SLC16A3, SOD2, LAP3, GIPC2, FRMD4B, YWHAZ, TEX26, SDC1, C14orf132, FZD8, CASP9, ZNF397, SIK1, ZNF575, MYC, C5orf34, ADH5, SENP3, B9D2, C9orf40, THNSL1, MUC4, B3GALT4, HMCN1, YAF2, H3C13, MT-ND5, CUX2, IFNE, ZNF704, DHRS9, PHLDA1, ACTR8, MMP13, RNF183, CCT5, PRPF40A, CDC42EP5, OMD, PTGER2, CDH6, ZNF488, ADAM17, EREG, DCPH1, IQGAP2, ADAMTS15, TMEM217, KIAA1549L, ODAD4, KRTCAP2, NARF, TLN2, EPAS1, TAS2R3, BST2, CDK5RAP2, GRHL2, DHRS7, ETFDH, GTF3C5, DNASE1, EXOC6B, SPATA21, HDDC2, IFI35, ZNF483, RBM44, S100A8, FEZ1, NCKAP5, MYPOP, NEMF, OAS3, CEP19, TJP2, TIMM8A, GPR15LG, UBE3D, PIP4K2A, DNTTIP2, PDK4, S100A12, VRK2, SECTM1, H1-3, MTMR12, SLC1A5, CAVIN3, ARL5A, DUSP6, TRIP12, IDH1, RBM4, ZNF528, CCDC33, MFN2, TMEM238, MCCC2, KRT6B, AHDC1, ST8SIA4, ERRFI1, MAP2K6, SLC9A9, FBXO48, GMPR, ANKRD13C, BPIFB4, TSHZ2, DRC10, MNT, RUVBL1, SAMD9, ARPC2, RHOF, KCTD1, CLDN8, ARL10, ARHGAP40, BPIFA1, COLEC10, DRAM2, ASPH, AMY2B, AVPI1, CSTF3, ADD3, CA11, UBA6, ALS2, SNRPN, ISG15, NIPAL1, SCNN1A, DIRAS2, ATP13A3, ERP29, TC2N, PARP14, NT5DC3, H1-0, MAFB, STX11, H1-2, HSD17B2, SCNN1G, CAPNS2, GBP2, ZCCHC8, CDC23, FRMD6, CFI, KYNU, H4C2, CXCL14, BRD4, YRDC, ZNF169, DPYD, GALNT11, HCAR3, MSL1, C1R, ANKRD36, CXCL11, UBA1, MB21D2, IRAK2, PSTK, PPDPF, MYL12B, TRMT13, SLC7A5, TMEM45A, CLIC4, DCLRE1C, THAP2, TAP1, TTC28, NCCRP1, RRM2, TCP11L2, SIX4, MMP1, CHMP1B, SERPINB4, PEF1, PCGF2, PNRC1, KLF6, CAPN13, CFLAR, SLTM, COPB2, COBL, FOXC1, ZMYM2, RASA1, EDN1, NCOA7, CHD7, HNRNPA1, OAS2, IFI44, CIRBP, H2BC12, DDX60, DAPL1, UGP2, MYL5, IFRD1, RRP7A, TARDBP, CHMP5, ERP27, RSAD2, TTC32, PSMC6, MAP3K8, SLC25A21, GSAP, TUBA1A, DDTL, FRAS1, FBXO22, SOWAHC, ZC3HAV1L, ADAM9, IFITM3, IFITM1, SMPDL3A, PRKD3, GPC1, TXLNG, FAT2, PPBP, G0S2, BLVRB, GBP4, MPDZ, VCL, RASSF10, TJP1, TRIM56, KBTBD6, ZBTB2, CNDP2, GDF11, ELF1, SLC35C1, HAS2, ALDH1A3, NAT10, CCNB2, ANKRD1, TRIM69, BPIFA2, SLF2, CFAP53, TRMT1L, H2AZ1, PPIG, TXLNB, PRDM1, TSKU, CXCL8, TCP1, THUMPD2, PIGC, PLOD2, ADIRF, GBP1, DUSP10, ZNF785, HP1BP3, TMEM68, PDZK1IP1, H1-4, SSU72, PHF10, NGFR, RTN4, KRT14, NR2F2, HIRIP3, RGS2, GCNT3, SCGB1A1, HDGF, CIP2A, NMNAT1, PLK3, SCAF11, SPON2, KRT17, RBM47, ARHGAP42, CCN2, LYNX1, HLA-F, SQSTM1, SRSF10, EFCAB14, YJU2B, STC2, ZNF727, RBX1, PLAAT2, CILP, IRS2, SP100, C17orf100, MRPL32, YLPM1, ATP5F1E, PPM1L, TNFSF10, SDCBP2, AHCYL2, MPZL2, CNTNAP3, CLDN3, METTL21A, C1QTNF6, PTP4A1, H3-3B, CLK1, RGCC, ZNF519, FASN, PELI1, HNRNPR, MMP9, SBF2, THAP1, NANOS1, RPL9, PARP9, IDO1, BCL3, CP, APOBEC4, PPP1R13L, NKTR, KRT16, PLXNA3, HMGB1, MAP3K20, FZD7, TMEM248, APOBEC3F, TMEM185A, RUNX1, RACK1, AREG, KRT15, RPL36A, CYP27A1, U2AF1, PHACTR3, TMEM160, SORL1, OAS1, ITGB4, TRIM7, GOLM1, PLAUR, LIMA1, SPRR1B, VIRMA, AKR1C1, EIPR1, POLH, GDF15, RPL31, INTS6, ZNF90, NDRG1, RBM20, SERPINB2, CLEC2B, MON1A, C1orf56, MYL12A, VNN1, FBXO7, PDE7A, SCN9A, FOS, PPP2R5A, MRAP, CITED4, STK11IP, FAM171B, KRAS, SEMA5A, ANKRD33B, TPGS1, THAP5, MAPK10, HMOX1, PHLDB2, ZNF263, HMGA2, LENG8, KRT23, LDAH, IL1A, IL23A, RAD51B, C4orf36, ZG16B, HNRNPF, SRP72, FAM174B, CENPF, MTREX, SFN, DHX15, TIPARP, POU2AF1, IFI44L, DUSP5, ATP5MK, MRPS5, SLC2A12, HFE, PTGER4, RND1, YJU2, KRT6C, NCOA4, SLC30A1, SH2B1, FYRD1, MTCL2, PI3, SF1, ABCC9, ANXA4, B2M, RRP8, SLC35A1, PEBP1, UBALD2, LUC7L2, TNFRSF11B, KCTD20, SLC34A2, NT5C2, DSE, TOR1B, KRT5, ID3, PKP4, RPS27L, INTS13, FTH1, NCBP2AS2, FAM43A, PML, PNLIPRP3, KMT2D, WTIP, RHOB, IVL, FBN2, HCAR2, ZNF808, ICAM1, TSC22D3, TOMM5, SLCO3A1, KRT10, C2CD4A, CCNA2, PELI2, TSEN54, PRRC2B, PSMD12, ZNF563, MBOAT2, CYP4X1, PSMB9, ZNF425, PPARGC1A, CCNL1, RHPN1, CALML3, BCAS4, WDFY3, AIM2, LMO7, RRBP1, DSEL, USP18, H4C6, HSPB1, RHBDD1, LRIF1, RPS28, AKR1B1, PCNX2, TRIM21, ATXN2, CAST, NIF3L1, VPS54, TBCK, EGLN3, BMP2K, MT2A, ARHGAP27, HES5, CHP2, STARD13, ARMC1, H3C7, CDC42EP2, SLX4, ARHGEF16, XAF1, NAGK, NECTIN2, SLC20A1, SAA2, IFIT5, CFB, RPL32, ADM, RPS12, RNF213, TENM3, ADAMTSL3, MXRA5, LAMB3, CHIC2, CCL5, TXNIP, SH3GLB1, EHD2, SUSD5, ARL14, PHYKPL, SS18, HAS3, IGFBP5, NFYC, CEACAM7, CD44, SNRPA1, TGFB2, GCLC, PLXNB1, NOTCH1, TLNRD1, RPTN, ZNF594, XPO1, GRAMD4, TSC22D2, CBR3, RBM48, EPPK1, H2AC20, SOCS3, DUSP4, CNTLN, NMI, FUT4, FAM228B, C5, ZC3H6, FLG, PTPRQ, RTP4, FRYL, PLSCR1, FHIP2B, GSTA2, DAZAP2, SLC25A3, THAP3, TCIM, CD74, PARD6G, CMTM1, IFI27, PPP1R15A, OARD1, SMIM5, ANXA2, KIF18A, DOCK3, TMEM184A, GLUD1, SLC16A1, FLAD1, EMC4, APOB, ATP1A1, RPS24, DNM2, ZNF780A, ARRDC4, FBXO6, ERAP1, ZNF460, TMEM140, LRRFIP1, ID2, CCDC7, NLRP10, MCAM, PIM1, HEATR5A, AARS1, TUBA1C, HEPHL1, LCN2, PDE4D, ANAPC5, SETD5, TOP2A, PURA, CAVIN2, COL7A1, PAG1, SPINT2, PHF14, GTPBP2, MPZ, PLEKHS1, KCTD7
